Paper: PMC6607109
Source: Rummagene, which extracts columns of genes from supplementary tables. Genes are given as human symbols even where the study used another organism, and not in the table's order.

Column: fbioe-07-00154.nxml--Unnamed_0
Caption: varied between the donors, but the average of maximum productivity was around 2.0 ng/mL/day (**Table 2**)  Maximum productivity (ng/mL/day) of selected proteins obtained for UCM MSC culture in the stirred-tank bioreactor (three independent donors)ProteinsCOL1A1COL1A2COL3A1SPARCTGFB1FN1TIMP1TIMP2MMP1MMP14CCL2CXCL1CXCL3IGFBP2IGFBP3IGFBP4IGFBP5IGFBP6IGFBP7IL-6THBS1
Genes (21): CCL2, COL1A1, COL1A2, COL3A1, CXCL1, CXCL3, FN1, IGFBP2, IGFBP3, IGFBP4, IGFBP5, IGFBP6, IGFBP7, IL6, MMP1, MMP14, SPARC, TGFB1, THBS1, TIMP1, TIMP2
